Paper: PMC11908169 (part 1 of 11)
Source: Rummagene, which extracts columns of genes from supplementary tables. Genes are given as human symbols even where the study used another organism, and not in the table's order.

Column: media-5.xlsx-LLH-HvC_ChimpUP
Genes (99): NUTM1, SYNC, ZFPL1, OXSM, RAB24, GLS2, KAT5, ZNF410, LHX1, PRC1, NT5C1A, LPCAT1, NELL1, TXNDC5, MMP2, MTMR10, GPR87, TOP3B, FAM167A, RDH5, THTPA, APBA2, TRMT9B, DDX47, LSM12, LRP11, CHRNG, EMC6, LRIG1, TXNDC16, LIN37, KIAA0408, CTNND1, OTUD7A, LAG3, HDHD2, TBCCD1, MTMR3, CHKB, TBC1D9B, C16orf46, TNRC6A, CEP20, WDR81, GARRE1, ZNF165, TAF6, BCO2, ZNF23, RNASEH2A, ARMC10, PTP4A1, ANO5, ITGB7, B2M, AZI2, HINT2, ZFP1, PRKD2, GATAD2B, CPT1B, DNAAF10, SLC39A1, C7orf25, GEMIN8, ITGA8, SLC26A11, BSCL2, CTSB, MRPS18A, CCHCR1, HIRA, RAD54B, FAM3C, SLC24A5, OTOF, SPNS1, RUNX2, DUSP19, SLC43A2, ONECUT1, CABLES1, FADD, ZNF337, CCDC110, VRK1, KCNQ1, ACAD11, ABCC3, SRXN1, SGSM3, SLC4A5, MFSD2B, UTP4, FBLN2, OGFOD2, ABR, RAD54L, CRELD1

Column: media-5.xlsx-LLH-HvC_HumanUP
Genes (235): CBX5, BNC2, CAMK1D, GABRA2, HS6ST3, CDKL5, BCAS4, SYN3, NTM, PAG1, SGCZ, CLN6, SIRAL2, TMEM120B, ZBTB34, TMEM163, ST8SIA3, CACNB4, KCNJ6, RNF24, TTPAL, FHIP1A, VPS26B, SMG1, BLOC1S6, TMEM44, OTUD3, RAB3B, KRABD2, NXN, CD163, COL1A2, AAK1, GRIA1, NLN, NTRK3, DUSP28, ADGRG6, PLEKHA8, PAN2, MAPK8, HEBP2, WIPF3, DCP2, CHRNA10, SYNPO2, CNOT7, ELP4, PCCB, HEMK2, USP8, TRIM66, PRKCA, EFHC1, FGF2, ACAP3, RORA, KCNA2, ANO7, ZNF704, SLC7A6OS, PPARA, KREMEN1, MNMIP1, TENT5A, NEBL, PITPNA, HIF1AN, EFEMP1, FUBP3, PTPN14, CYB5R2, ACBD4, SLC9A7, GLRX, YIPF4, LDLR, LPP, FOXP2, HEMK1, SGCD, KCNA1, DENND10, FAXC, RNF150, ECHDC2, SLC9B2, AGO2, LIPA, KCTD10, ACKR5, TPMT, CASC3, NACC2, PTAR1, ZNF793, JAKMIP3, MTX3, MAP2K6, ST8SIA1, CENPP, LSM11, PPM1L, TMED8, PSMD11, RTN3, PPM1A, MAF, SREK1IP1, SYTL1, ADCYAP1, NUDT16, NSL1, MACROD2, FRRS1L, SYNPO2L, PDE1C, MRTFB, PPARGC1B, KLF12, ARL3, FJX1, GPR12, THSD4, HCN2, SRRM4, ACVR2B, INO80E, ATP11C, IRGQ, MSI2, ZBTB37, LSAMP, GRIN2B, RGS17, GLOD4, THOC1, COL8A1, CIMAP1B, RAB3C, IL17RD, ZNF483, NR2C2, CDS2, PAK3, DUS1L, GJC1, COBL, CAMK4, SLC35B4, PDE10A, CDK14, FUT9, PCSK7, KLHDC1, FBLN5, ZNF385D, NME9, PDK3, RRH, FOS, ZDHHC21, SPG7, HS3ST4, ACER3, PGPEP1, SFRP1, MAP3K2, PSD3, PLPP4, DSP, CAPN2, RNF115, BTD, FUNDC1, MOK, SRGAP1, CLYBL, GRAMD1B, MDM4, MCF2L, RBM15B, DOCK2, NFIB, SCAI, RBM38, ZBTB41, SLC2A13, KSR2, LDLRAD4, CENPT, CDYL2, KDR, PCDH9, RAB11FIP4, SELENOF, DCUN1D5, CREB5, SH3PXD2A, CYP20A1, TFCP2L1, NIT2, VSTM4, PPP2R5C, ADAMTS1, FRA10AC1, ZMAT3, SNRPD1, STK40, FOXK1, PLXNA4, METTL8, SLC35E3, LRP1B, NFIA, ZNF664, ABLIM1, CADM2, OPCML, ZNF618, KCNQ3, VWC2, RENBP, ME2, XKR4, IL1RAPL1, GUCY1A2, DGKI, POU2F1, DGKH, CEP78, CABLES2, COL6A3, STUM, ZC2HC1C

Column: media-5.xlsx-LLH-HvS_SiamangUp
Genes (86): IMPA2, CTNND1, SLC39A1, FAM167A, B2M, LIN37, KCNQ1, SLC4A5, CPT1B, COL4A4, IGF2, TTC4, HINT2, HIRA, ARHGAP23, GREB1L, SLC43A2, ACAD11, SGSM3, CD68, PYROXD1, OTUD7A, ZFPL1, DNAH6, CRELD1, CHKB, B3GAT2, LSM12, CFAP119, SPNS1, C7orf25, DDX47, DENND1C, MRPL38, CYB5D1, ABCC1, THTPA, BSCL2, MAD1L1, ABR, CCHCR1, NEK10, ADORA2B, XRCC1, ELL3, ZNF23, WDR81, HTR2A, IRAG2, ARMC10, ZDHHC1, CHD1L, SLC17A6, SLC24A5, TBC1D9B, SLC13A5, C1QTNF12, ZMAT5, TNRC6A, NUP160, PRC1, CTDP1, EMC6, CHRNG, TXNDC5, SOCS7, UTP4, LHX1, BCAR1, FZD5, CCDC92, TOP3B, APBA2, OGFOD2, GLS2, C16orf46, MTMR3, LRP11, RDH5, NHS, KIAA0408, TCF20, FKBP2, CTSB, ITGB7, SNAI2

Column: media-5.xlsx-LLH-HvS_HumanUP
Genes (297): RBMS3, CPNE2, PHF2, PATZ1, BRMS1L, COL1A2, FBXL7, DYM, TMEM138, ZNF235, LSAMP, ZDHHC21, MAP3K2, AAK1, NIT2, TOMM40, IRF2BP2, DNAJC17, PRKCA, KCNQ3, COMT, PTAR1, GJC1, DNAJC21, PCDHB5, CELF4, CADM2, CDK18, DNAAF1, CREB5, EHBP1L1, SNTB1, MRFAP1L2, SPAG7, PSMA4, DCUN1D5, SRRM4, HNRNPM, ZNF704, SYNE3, STEAP3, CLK4, IL17RA, TMEM163, ORC1, MN1, NR4A1, LDLRAD4, NUDT16, PPM1A, DDX60, GPR137, GAS2L1, SLC18B1, FBXO32, AFG2B, HAGHL, KREMEN1, NIPAL4, TP53I11, HIC1, UBXN7, CIMAP1B, NPAS3, STUM, SLC7A11, BMP6, SLC36A1, TRABD2B, CCDC80, MACROH2A2, FRRS1L, STAT1, PPM1L, CXXC5, HCN1, FRA10AC1, YIPF4, KCNA1, ADAM12, CLYBL, SUSD2, MTMR12, RGS17, YTHDF1, ADAM33, LPP, SNCA, BCAS4, RAB3C, IRGQ, TSR3, ARID1B, ARF5, HEMK2, ECHDC2, RTL5, SOX4, PGPEP1, LYRM7, BCL2, THSD4, RBM11, EPHA7, IGSF9B, MAOB, KSR2, PTPN14, GUCY1A2, ABCA5, PRLR, AGO2, PHF13, ACVR2B, SPATA7, VWA2, KCNJ6, ANKH, EFNB3, LDLR, TOR1AIP2, SLC35F4, PTS, CAMK4, MSI2, CAMK1D, P2RY1, RAB11FIP4, ADARB2, WSCD2, CCDC127, GRIN2B, HS3ST4, IGFBP5, DDX25, PRXL2A, SLC22A3, RASIP1, ANKRD53, SYNPO2, LSM11, RAB3B, TM2D3, MTX3, ACYP2, ITIH4, CXCR4, CARMIL1, NEBL, PSD3, C1orf216, FUT9, CABP4, ZBTB34, GJB2, HR, EEIG1, LIMS2, EGR4, CD276, NFATC2IP, PTPRT, KCNN3, VWC2, ASCC2, POU2F2, CYB5R2, CTSF, SLC35E3, TRPC5, SMAD6, ACOT11, FAXC, ABLIM1, TTLL11, CMKLR1, PITPNA, SOCS2, AIG1, DUSP1, STRADA, NT5DC1, PARVA, COBL, POU2F1, KCNA2, PDE1C, ZNF385D, SREK1IP1, GRAMD1B, SHISA6, KIF1C, NFIA, MAP4K2, UNC5C, MACROD2, SCAI, VSTM4, PRDM11, MFSD12, PHYKPL, RNF130, KLHL26, ADCK1, DRC9, TRABD, OPCML, AKAP17A, TMED8, H1-0, NPRL3, EPHA4, HECA, PPP2R5C, RPS5, CES2, PPME1, ABCB9, KLF4, AP5B1, DRC3, BTD, EMC1, COASY, ABAT, ZNF124, NFIB, INO80E, ZBTB7C, ANKRD13C, ABTB3, FOXK1, DGKH, SF3A2, PPARA, LMCD1, NABP2, RSPO3, RNF115, CACNB4, NTRK3, CCDC93, CENPT, TMEM151A, OSGEP, LAMB1, PLPP4, RAB3IP, NALF1, ARHGAP29, CDS2, XKR4, PDE10A, LUC7L, WNT5A, STARD4, ZBTB37, SLC35B4, NR2C2, MAGI2, NSL1, SNX27, HS6ST3, GIPC1, SORCS2, PAG1, BICD1, ARHGAP22, SPDEF, NHERF1, STAT5A, CEP78, SGCZ, INSR, ZNF618, SPG7, PCSK7, MRRF, QKI, FBXO25, RNF150, UQCC2, COX11, HHIP, MGAT4A, GLIS3, PDK3, TMEM120B, METTL8, NOVA2, CACNG8, SLC22A31, KIAA1671, EMCN, ANKRD34C, GALNT14, SH3PXD2A

Column: media-5.xlsx-LLH-HvR_RheUP
Genes (92): SYNC, FGFR4, TINAGL1, HINT2, CTNND1, EMC6, MTMR10, FAM167A, TXNDC5, LTBR, TNFAIP3, MCTS1, NIM1K, MTMR3, OTUD7A, RDH5, TNRC6A, SLC39A1, TFPI, ZNF23, UTP4, HSPA12B, LRP11, CHKB, CD68, LPCAT1, TBC1D9B, GATAD2B, GTPBP8, LSM12, CTDP1, CCHCR1, FOXO1, SOCS7, PLCD4, LRRC26, GAPDHS, LGMN, PTP4A1, CFAP119, ABCC3, PLK4, B3GNT2, HIRA, OPRL1, MYG1, RAD54B, C2orf76, ZFPL1, RANGRF, THTPA, AGPAT1, OGFOD2, PLA2G6, C16orf46, SLC39A3, NUP160, CPT1B, MAN2B1, C7orf25, KIAA0408, KCNQ1, CTSB, BSCL2, CYB5D1, TMEM186, FAM162A, SGSM3, SPNS1, ITGB7, POFUT1, PLEK, SLC4A5, NCOA5, TOP3B, LIN37, B2M, BCAR1, FKBP2, ARFGAP3, SLC2A10, ZNF410, MRPL38, OCLN, ARMC10, SLX9, MAD1L1, HSPA14, DDX47, SHMT1, FOXO3, PRC1

Column: media-5.xlsx-LLH-HvR_HumanUP
Genes (196): SLC25A39, AMZ1, CAMK1D, NEBL, PDE10A, TMEM163, SYNPO2, BCAS4, ZBTB5, FANCI, KCNA1, PTAR1, SGCD, REM2, PDE1C, CDS2, CACNG8, ZNF483, PPM1L, SCFD1, ZBTB25, STUM, NIT2, HIF1AN, FBXO48, PAG1, SLC16A7, SREK1IP1, FHIP1A, RPP25L, PGPEP1, RORA, RNF115, RPAIN, ZNF283, NTRK3, GDPD3, FRRS1L, SHISAL1, HSD17B11, LITAF, IRGQ, LSM11, ZBTB37, ATP7B, MGAT4A, RAB3C, COL8A1, FOXK1, WDR33, LSAMP, TENT5A, OPCML, PRKAA2, ME2, SCAI, EFHC1, CYB5R2, SH3PXD2A, OTUD3, CTSH, MAPK8, DNALI1, NFIA, CYP20A1, CMSS1, BTD, ZNF385D, PACS2, SLC22A15, RAB3B, PDK3, METTL8, ABLIM1, NSL1, LHX4, GUCY1A2, ZDHHC21, SLC35E3, GAN, PKN3, VWC2, CLYBL, PLPP4, CEP78, NUDT16, MTX3, NFIB, TMEM120B, ACER3, PPM1A, CBFB, ECHDC2, CREB5, KPNA4, SMPDL3A, DGKH, MACROD2, ZNF382, KREMEN1, DUSP28, ARPC2, COBL, PTCHD1, IZUMO4, RNF24, PPP2R5C, MSI2, FUT9, MAP3K2, HEBP2, PLXNA4, TRAPPC2L, TMED8, TSNAXIP1, GCFC2, ZDHHC13, MAPKAPK5, ESR2, PRKCA, RBM28, SHISA6, POU2F1, ST8SIA3, ZNF71, RAB9B, CAMK1, RAB40B, WDR55, SGCZ, GLRX, ADCYAP1, MAP2K6, CIMAP1B, LDLR, PERP, CDKL5, IL1R1, METTL24, SRGAP1, NME9, TEAD3, PTPN14, GRAMD1B, KCNJ6, GJC1, FRA10AC1, SLITRK5, PPP1R12C, COQ7, TM2D3, KSR2, KLF12, ARHGAP22, CENPT, PSD3, ZBTB41, AGO2, LONRF2, YOD1, COX11, CENPP, ZNF34, MTMR1, IL17RD, CNEP1R1, NR2C2, PPARA, RAB11FIP4, HS3ST4, ZNF513, DUS1L, CAMK4, CDYL2, ZNF793, SFMBT2, RGS17, HEMK2, GPATCH4, MDM4, ACVR2B, CADM2, RPAP2, DGKI, THSD4, PITPNA, FMO5, INO80E, RNF169, RNF150, WIPF3, RIOX2, ZNF704, SYN3, FSD1L, C9orf85

Column: media-5.xlsx-LLH-HvM_MarmUp
Genes (199): AGPAT1, RNASEH2A, IMPA2, FMN1, SLC39A1, SPNS1, ITGAX, ADAMTS17, C22orf23, C1QTNF12, CFAP119, MRPL38, FES, CYB5D1, MTMR3, CDC6, ZNF214, HIRA, ACAD11, TOP3B, OPRL1, FAM89B, KIAA0408, ABR, SLIT2, CDH4, CEP20, MET, RAD54B, C7, PDIA6, ASIC4, ZACN, ZDHHC1, THTPA, SLFN5, FAM167A, SLC4A5, TXNDC5, EYS, LTBP4, DLC1, NPPC, ZNF516, KANK3, TMTC4, EMC6, LPCAT1, CTSB, CHD1L, MAMDC2, BEX4, ELL3, GALNT6, DHDH, SPAG5, PPIB, RANGRF, PLCD4, IL10RA, RCBTB2, MTRF1L, MAD1L1, RBFOX2, CPT1B, LMO7, LAMB3, RAB24, GMIP, SDK2, IGFBP2, URB2, PIR, SDSL, SLC43A2, ENOX2, LRRC26, LRRC53, GRIK1, PTP4A1, JAKMIP1, TENM3, OGFOD2, FHOD3, TTC4, RSPO2, ACADS, ALPL, CCN1, SLC3A1, BCAR1, NTNG2, CTDP1, HSPA5, ABCC9, MINDY4, GATAD2B, MAPK6, ITGB7, PRC1, DDX47, SOCS7, XRCC1, RDH5, SMC6, CA2, ARSA, DISC1, MARCHF11, B2M, PHLDB3, TNRC6A, CTNND1, APOBR, GPR87, PLA2G4A, ZNF410, CHRNG, C7orf25, IGSF1, FAM161A, RTN4IP1, AVPR2, CD68, NME7, MCTS1, CHKB, AK1, LRP11, NDNF, NTMT1, CHST9, IGFBP6, ZNF23, ZC3H3, DOC2A, CFAP157, LSM12, CNKSR3, LRIG1, HK2, ADARB1, SNAI2, HEATR5A, NEIL2, METTL6, KCNQ1, JPH1, BSCL2, SYNC, SLC45A1, GAPDHS, TMEM229A, NOB1, PTRH1, TREM2, GLS2, GCLC, PRMT2IP, CEP131, SLCO4A1, AHRR, CRELD1, IDUA, UTP20, CACNA1I, APBA2, GREB1L, RASSF7, FBXO16, PLK4, EPHB6, ADAMTSL3, TBCD, CNNM1, GABARAP, CAVIN3, UTP4, MKX, DENND1C, KCNT2, CYP1B1, CCDC18, FGD5, C16orf46, ABCC3, LRRC9, ATP11A, MATK, HDHD2, CORO1A, ZFPL1, FBXO10, RB1, HINT2, LIN37, CCDC125, SGSM3, ARMC10

Column: media-5.xlsx-LLH-HvM_HumanUP
Genes (639): SLC35G1, PRKAA2, HSD17B11, RAB3IP, MANBA, GRB2, SH3BGRL2, GPALPP1, CIMAP1B, CYP2R1, SLC35B4, CEP78, IRAG1, ZNF740, HEMK2, TBC1D16, CLSTN2, ATP8B4, GFPT2, SNX6, ST8SIA3, EIF4A2, AKR1A1, NSG2, TMED5, OPCML, MPHOSPH6, RAB27A, ACER3, EIF3L, UBTD1, JOSD2, TMEM232, DENR, DAB1, MAPK1, SMAD4, RCAN3, PACRGL, XKR8, GASK1B, MAP2K6, LMO3, MTERF2, COPS7B, NDUFB10, PTPN14, CIITA, RAD52, RAB3B, SAR1B, PFKL, LONRF2, MID1, STAT2, SIAH3, DCP2, GABRA2, ZNF433, SEMA4C, TMEM229B, RBM22, DTWD2, TTC32, KAZN, GLRX, KBTBD12, MBOAT2, GALNT16, ACOT11, LIAS, YIPF4, UQCC1, GEMIN6, CREB5, TBL1XR1, ANXA11, MSS51, VAMP3, RACK1, P2RX4, MR1, MORN1, JAZF1, RGCC, ALCAM, HMGCLL1, GK5, PLXDC2, RPRD1B, UBXN7, AGT, QTRT1, ODR4, KCTD18, SPAG16, SLC30A4, EEIG2, UBTD2, C4orf33, SYNPO2, FBXO7, GCK, FAM131A, RNF150, CLDN20, ZBTB37, C15orf61, HDGF, DDAH1, UBL3, SLC30A7, CDC42SE2, RAB2B, SLCO1A2, ZC3H8, ERGIC1, STAU2, RPS11, ANKRD28, MXD1, RNF144A, CSTPP1, GAK, FGFRL1, S100A6, MRPS25, KCNH7, DPH6, KCNN3, ANKH, SPTLC2, NDUFAF6, MALT1, NBN, RPL8, REPS2, MAGIX, SHISAL1, BCAS4, SATB1, PTBP3, GPX7, PGGHG, SYT1, KRABD2, PDZD2, CFL2, MRPL46, MAP3K20, ZFAND4, BNIPL, C9orf72, VGLL4, COA1, GAS7, DUSP22, COX11, MTHFD2L, ITGB3BP, VSTM2B, NIPSNAP3B, RFX3, CRACR2B, SGCZ, PYGO1, LSM6, YWHAB, GOLM1, ATG12, CNOT7, NME6, CNIH4, TTC12, CDK6, LRP2BP, FOXK1, EWSR1, SMARCD2, LARP6, PCBD1, TMEM144, POU2F1, DAO, SFR1, WNT2B, ITGAV, PLPP5, NSUN3, TXNRD2, GSTZ1, HS6ST3, PSMG4, MAPKAPK5, CAMK1D, PPM1L, NUP43, TPMT, TSPAN1, SEC22C, DESI2, THAP6, PCGF5, PPP2R5E, MED29, BEGAIN, KY, OMD, SUSD5, ESR2, RGS17, PGLYRP1, CRTAP, CDYL, PARVB, SLC1A2, CDC42SE1, RIMKLA, AKAIN1, CD163, HSBP1, ENDOD1, ZNF559, ARL5B, N4BP2L2, CD164, ANKDD1B, VSTM4, CEP57L1, ZFAND5, KLHDC10, EPDR1, TP53INP2, SLC35F5, RAP1GAP2, TMEM138, TAF9B, RASSF3, CDH10, HPS4, WDR49, CCDC82, SLC35E3, KCMF1, ECHDC2, C1orf21, CRB1, NUDT21, CLVS2, RAB3C, IMMP2L, RAB15, TMEM120B, CA9, ATXN1, CPLANE2, CARD19, OGG1, TGFBR1, TRAM2, SEMA3C, MGAT4A, RHOJ, SHISA6, DDX25, GPATCH2L, SGTB, LNP1, PPP1R3G, CENPP, WDR27, TSPAN9, WIPF3, AP4S1, SLC2A13, LIN7A, MTX3, PLXNC1, ADCYAP1, CYBB, NEBL, VTI1A, PLA2G15, SUPT3H, EIF3E, DCUN1D5, CD4, ROBO2, GOLT1B, SLC39A14, FHIP1A, CREBL2, LYRM7, DSTN, SLC26A8, SLC9B2, SAMD12, ZDHHC2, CREB3L2, NME5, SYNE4, TMEM33, DGKG, GDAP1, LRRFIP2, STK38, GHRL, ZDHHC21, CADM2, ANGPTL2, NKD1, CCDC134, SH3PXD2A, BID, RNF114, CHTF18, NTRK3, SLC41A3, RAB30, CDC42BPG, MAX, OGN, ITGA2B, PIGL, BBOX1, THSD4, TRDMT1, CBFA2T3, GLRA2, NRSN2, DCBLD2, GLCE, SHOC1, SCRN1, TMEM127, PTPN18, GVQW3, LDLR, LSAMP, SRRM4, PUS7L, ABLIM1, ZCCHC24, TXNDC17, GNG4, MNMIP1, OPA3, ACVR2B, RASSF2, EPB41L5, CABP7, LRRC75A, TUBB6, NAALADL2, PHF7, PRKN, FAM3A, BPGM, ENTPD7, B4GALT5, SREK1IP1, NFIA, PDE8A, RPA2, IMMT, PDXK, KLF8, SMAD2, CMSS1, CD274, THEM5, SMAD3, FITM2, FBXL20, GJC1, EFHC1, DMTN, STOX1, ZFP36, FKBP1A, EXOG, CENPT, SLC49A3, ILDR2, METTL8, ZNF664, STK4, TSEN15, ADAM33, TAF11, ZNF385D, OTX2, GATM, AP5M1, DIPK2B, PKIB, RALYL, CRELD2, CCDC152, IFT20, TRIM44, RAB33B, SLC22A13, KCTD14, PRR5, NDUFA10, ICAM1, RNF144B, PRCP, SGCE, MMGT1, KCNA2, DIRAS2, TIAM2, ICA1L, MVD, RNF115, DCTD, CBX5, RASSF4, ZNF573, TCEANC, OAF, CLNS1A, PSD3, DNAJA1, DNMT3B, NR2C2, VWC2, RORA, METTL25, BASP1, RGS11, CA12, BTG2, COBL, BMP2, SOX4, PRKCA, TRIM13, TMEM18, MSRB2, RASGRP2, IFNLR1, UBXN2A, RAB11FIP4, ZNF397, CAND2, FUT9, LDLRAD3, PGPEP1, PRRX1, SLC7A11, OTULIN, CAPZB, MAZ, RIMS4, TMEM106B, BAG3, BSPRY, UVSSA, HDGFL3, C2orf68, METTL5, STS, RALB, LUC7L3, LDLRAD4, POLR2H, CACUL1, INO80E, ZNF394, UQCC2, AMPD3, PANK3, CD83, CCDC30, EIF3F, RAB31, RLIG1, CDS2, EIF3H, EPM2A, NEK7, CDCA7L, OGFRL1, UNC13A, ZNF124, FBXL12, CHRNA3, REEP5, SPATA6L, EIF2B1, CD46, HNRNPA2B1, MCFD2, KSR2, AGPAT4, DAZAP2, SGCD, TRIM17, TAGLN, GPR12, DSN1, HEBP2, SYN3, HNMT, NSL1, MOB3C, SYNE2, SLC26A3, GRB10, MAPK13, PRR16, MOK, DNAL1, GNL3, KCND3, ROBO1, RPAIN, BTBD19, ARHGAP22, XKR4, PELI2, INTS6L, NMT2, TUBE1, FAM107B, GABRG3, PRKAG2, DTWD1, TLE2, ALS2CL, METTL14, ESR1, IKBKB, MTHFR, PCMT1, C1QBP, SLC4A9, ZFAND1, STN1, RELL1, PAG1, SNTB1, CYP17A1, ZNF708, DGKH, USP44, AQP4, CALM1, RPS6KA5, PDE10A, CBX1, NME9, SNRNP48, FAXC, CREB1, CTSH, CSRNP3, TMEM163, TRIM9, CPNE5, RABIF, DDR2, C1QB, MSI2, PLP2, ALDH1A1, TMED8, L3MBTL4, CFAP221, GPRIN3, NHSL2, CRIPT, GFOD1, CHDH, LYSMD3, VSNL1, PTAR1, CDYL2, SPG7, HLCS, STX7, MSANTD1, GABPB2, MRPS30, TBX18, MCM4, RRP15, CDC42, TCF7, SLC39A9, POU2F2, SRSF4, FAM227B, STK32A, LAMB1, RNFT2, C16orf89, WFDC1, FAM53B, AK9, SRPX, GJB2, TCAIM, STUM, INSM2, SLX4IP, SCRG1, TRAF1, RAD1, TEK, ELMOD2, CD47, LPP, IL34, CCDC57, LRFN2, PLEKHB2, FH, LIN52, PGRMC2, DNAL4, ITGA10, RNF24, NTPCR, TMEM65, FEN1, UBE2K, SKAP2, GNB4, CACNG8, CEP15, SNN, NUDT16, FGF14, ANKS3, LAMTOR3

Column: media-5.xlsx-LLH-CvS_SiaUP
Genes (14): SLC7A6OS, RTN3, ACBD4, RENBP, EFEMP1, PAK3, DENND10, USP8, KCNG1, COL17A1, RBM38, FUBP3, HCN2, NTN4

Column: media-5.xlsx-LLH-CvS_ChimpUP
Genes (25): AUNIP, KLHL26, ZNF892, GPC4, EEIG1, FBLN2, PCDHB5, MTMR12, ZNF165, DNAAF1, EMC1, ZNF235, SUSD2, NUP210L, PATZ1, EIF5A2, ANKRD53, KCNJ14, TEKTIP1, SLC26A11, HNRNPM, TTLL11, ZBTB7C, NABP2, TRPC5

Column: media-5.xlsx-LLH-CvR_RheUP
Genes (7): JAG2, ACBD4, SLX9, RTN3, PLA2G6, DENND10, SLC7A6OS

Column: media-5.xlsx-LLH-CvR_ChimpUP
Genes (7): FBLN2, RAD54L, CNEP1R1, PPP1R12C, IZUMO4, ZNF165, TEAD3

Column: media-5.xlsx-LLH-CvM_MarmUP
Genes (47): PMPCA, SERBP1, FJX1, RSPH4A, PAN2, TMEM44, COL17A1, CASC3, IGSF1, RRH, RTN3, IL1RAPL1, TMEM229A, SLC45A1, MCF2L, KCTD10, COCH, FUBP3, FOS, RBM15B, SLC7A6OS, RBM38, HCN2, ARL3, DENND10, HSD11B1, USP8, SLC37A2, DCP2, RENBP, ATP11A, CLN6, NLRP3, ANO7, TCTN1, LRRC53, PAK3, BLOC1S6, KANK3, ACBD4, ATP13A5, SYTL1, NT5DC2, ADAMTSL3, SYNPO2L, GMIP, FBLN5

Column: media-5.xlsx-LLH-CvM_ChimpUP
Genes (82): AKAIN1, SMC1B, FAM219B, SYNC, DUSP19, TUBGCP2, CCDC89, TMED5, TP53INP2, RNF144A, COPS7B, GEMIN8, POLR3G, CCDC110, KCNE4, MEAF6, A1BG, RNF144B, LRRC75A, SRPK3, LNP1, EAF1, SRP9, UBL3, HAUS2, MCM4, PODXL, SLC22A13, NELL1, PCBD1, CA9, GFER, CCDC117, TIRAP, FBLN2, ITM2C, RPL8, RAB27A, SLC7A7, EXOG, TMEM45B, TXNDC16, FAM53B, IP6K3, DNAL4, ZAP70, ITGA2B, DNAAF10, NUTM1, ICAM1, DAZAP2, ASB7, DNMT3B, RBM22, MCM6, YWHAB, RILPL2, ZNF337, F2, PRR5L, PITPNB, GID8, KY, KCTD14, CNDP1, CAND2, PGLYRP1, PTPRU, OXSM, VAMP3, WHRN, ZNF584, CTH, PER3, CP, ZNF165, ONECUT1, KCNB1, CABLES1, PLK1, LEPROT, TAF11

Column: media-5.xlsx-LLH-HomininivSia_HomininiUP
Genes (242): HS6ST3, CBLL1, THRA, PDGFB, ADGRF4, AKAP17A, BRMS1L, HNRNPM, AURKAIP1, SPATA7, STARD4, GIPC1, MEIS3, IRAK1BP1, CREBRF, CD93, NPAS3, CXCR4, RASIP1, PZP, C1QL1, PHF2, ABTB3, PRDX4, PSMA4, FAM117B, SF3A2, FMNL2, S100A6, COX11, POLB, MTMR12, RPS28, IRF2BP2, NIPAL4, YEATS4, RUNX2, FHL2, AHCY, GRIN3A, ECT2, AFG2B, TOX, FSD1, RAPGEFL1, EMCN, DEGS2, KIF1C, DYM, SORCS2, BST2, MGAT4A, SLC18B1, NCAM2, AUNIP, ZNF124, CTDSPL, HCN1, DRC3, SUSD2, TM2D3, TBKBP1, PHF13, TM4SF18, AP5B1, TTLL11, WFIKKN2, CDHR2, MXD3, TRIOBP, CEP85L, STRADA, KCNQ4, SMAD6, KCNJ9, KIF6, AASS, CAV2, MAOB, GRB7, CES2, BCAM, BCO2, TFAM, RBM11, NDUFB9, SCN3A, TYRO3, TMEM151A, KLHL26, AXIN2, ERCC1, PBX1, PTS, ANKRD13C, LRATD2, CST7, RPS5, GRK5, NALF1, ASCC2, PDRG1, ARF5, CAPN3, FRMPD1, RNF130, KCNA6, ZSCAN31, IGSF9B, CPNE2, ZNF235, GPR137, ABAT, S100A13, PRLR, LBX1, MTBP, SBK1, ZNF875, FBXO32, BMP7, LAMC2, PKDREJ, SLC26A2, RCOR1, PARP3, TOR1AIP2, CBLB, EEIG1, LMCD1, RELL2, EFNB3, ZBTB7C, ATP10B, ADA2, NHERF1, NES, LDB3, MRPS27, ITGA8, YTHDF1, PRCD, CEP68, NABP2, NUP210L, PHYKPL, EYA2, BRWD3, TP53I11, CRB2, GAS2L1, HAGHL, SAMD4A, MFSD2B, USH2A, LPGAT1, TSR3, LONRF2, RTN4, PEX12, PKNOX1, HR, ZNRF1, DNAJC17, TRABD, AP1AR, ACYP2, KIAA1671, TRPC5, COMT, PATZ1, SEPTIN7, WSCD2, SOCS2, CABP4, CD276, PRXL2A, RFX2, BICD1, C1orf216, ACOT11, PCDHB5, FAM216A, PROSER3, UNC13C, RORB, NFKBID, DNAI1, MFSD12, PPP1R12B, SFRP2, C8orf34, PHB2, NCAN, EPHA4, ARHGAP29, RMP64, FBXL7, KCNJ16, TSNARE1, ANKRD53, LPL, COL9A2, TNS3, TOMM40, IGFBP5, GDF11, ANKS1B, TMEM123, SPRY4, EMC1, ABCA5, CARS1, PUS7L, USP45, RASGEF1B, HOPX, REPS2, ANGPTL7, HSDL2, RPRD2, ADAM12, ORC1, SPDEF, SPAG7, CD300LF, TMEM164, DNPH1, ELMOD3, VAV3, SEMA5B, MRO, NEMP2, SNX27, GSE1, STAT5A, LUC7L, CXXC5, RETREG1, C5orf34, PPME1, VSIG10L

Column: media-5.xlsx-LLH-HomininivSia_SiaUP
Genes (40): NCAPG, WEE1, DSCAM, KIF26B, NEK10, APLF, CHST10, FAR2, FCHO2, CDO1, SLC13A5, FZD5, GPAT3, MMP21, DPYSL3, SHANK3, CSGALNACT1, SYTL2, IRAG2, TICRR, ADAMTSL4, KLKB1, ZNF582, HDAC10, WNK4, PYROXD1, FOLH1, SORCS1, ARHGEF15, FLACC1, NTN4, CCDC191, NHS, GGACT, VXN, ANOS1, RPIA, HTR2A, RNASEH2A, CTHRC1

Column: media-5.xlsx-LLH-HomininivRhe_HomininiUP
Genes (345): IMMP1L, TIMP2, CNEP1R1, RCCD1, THAP2, RCOR1, ZNF529, GYG2, ZBTB37, S100A6, CXCL12, OST4, ZNF793, GLS, FAM181B, KCNQ4, ARPC2, SNAPC3, OTOF, INSYN2B, UNC13D, CPNE8, ZCRB1, ZNF558, CNKSR2, SECISBP2, ZNF71, MEIS2, ARHGAP9, RAB40B, COX11, LHX4, WDR55, ZBTB44, SLC16A7, TEAD3, RAB3C, TOR1B, CERK, FMO5, DOK4, ZNF133, PRDM1, SP1, IL1R1, ILDR2, SEC14L5, ZC3H8, HFM1, RALYL, CCDC148, TRMT11, IMMP2L, MTHFD2L, PIWIL4, METTL25, NDUFAF8, RASSF4, NUP42, NFIA, TYW3, METTL24, RAB35, RUNX1T1, NME9, GPC5, PPP1R12C, TOR1AIP2, CTSZ, CAMK1, SARDH, GK5, RASGEF1B, SEC24D, ERAP1, C16orf95, UBE2L6, INO80E, C8orf34, CLCN5, GDF11, MEIS3, TEX9, NT5C, ZNF875, FANCI, IZUMO4, CDH10, HEMK2, ATP7B, LONRF2, PCNX4, IRAK1BP1, RBM28, RNF115, CMSS1, CRTAM, CADM1, ARHGAP10, WDR17, RGS17, STK32A, KMT5C, MYT1L, YOD1, DIPK1C, EBF1, ENTPD7, PRCD, CST7, PAG1, TMED8, GDPD3, RAB11FIP4, ZDHHC21, MPZL1, ADAMTS9, GAN, GEMIN6, NFKB2, LOX, SORT1, ZNF385D, ZNF254, EFHC1, SHOC1, CADM2, CREB5, ZNF483, ISYNA1, CCDC127, SOX13, USH2A, DDR2, KIAA1191, BCO2, COQ7, FEN1, TPRG1L, HS3ST4, PTPN14, VAMP1, MRO, TM2D3, DEK, ALDH1A1, NELL1, ALDH1A2, SLC25A39, SFMBT2, COL6A6, ZNF266, NUDT2, PRRX1, CNTLN, POLG2, PRNP, RAI14, CBFB, TUBE1, LAMB1, ZNF132, XKR4, UBE2Q2, FOXK1, DRC2, RIT2, MATCAP1, GAREM1, SOX15, TMEM132E, RIOX2, MAL2, TMEM163, PTAR1, GJC1, LRATD2, AHI1, ADCYAP1, ZDHHC2, PIGX, PARD6G, PPP6C, PBX1, TMEM223, KCNN3, COL20A1, MORN1, GPR12, DGKA, POLB, PLSCR4, CEP78, IMPG2, SLX4IP, SLCO1C1, TRIM68, MDM4, LEPR, ZNF513, SYNPO2, TMEM63A, ROR1, MSI2, RAD18, RSPH3, MXD3, UBXN11, CA5B, METTL5, SCN3A, ICA1L, FBXO45, HEBP2, HS6ST3, ZNF382, LPGAT1, SFRP1, SMPD3, ARRDC4, SETD6, DEGS2, TDRD6, HIPK4, WDR27, SCAI, SGCD, LTK, CLTCL1, AMZ1, GRAMD1B, ELOF1, MGAT4C, COL19A1, BCAS4, QTRT1, PRKAA2, SDC1, FBXO48, IGFBP7, WIPF3, MLH1, TRAPPC2L, NAB2, SREK1IP1, TNFAIP2, NRIP3, CALD1, SLC30A6, DPY19L3, ZNF34, TMA16, PALMD, FBLN2, ODF2, RNF150, JMJD8, LSAMP, SLC7A5, ZNF326, STAP2, ADA2, IL17RD, CRTAP, REM2, ASB13, OPCML, RPP25L, MAP2K6, RAB9B, BMAL2, KLHL3, PKN3, SLC66A1, ANTXR1, ZBTB16, ADAM23, ITGA8, CTDSPL, DGKI, ACOT11, MGAT4A, REPS2, NES, DNPH1, ZNF124, NCAN, SLC16A9, PDE4D, UNC5A, ME2, PACS2, NR2C2AP, CAMK1D, BAZ2B, ARHGEF7, NR2C2, ZBTB5, SLITRK5, TTC7A, ACVR2B, ZDHHC13, SRRD, SLC22A15, AUP1, GPR137C, SLC35E3, EXOSC1, MAPK14, RAPGEF5, PROSER3, CCDC175, NSL1, NKAIN1, SLC26A2, ANKRD23, LITAF, TCF7, MTX3, PIWIL2, CTSH, CDKL1, FGGY, GCFC2, ZFP92, FUT9, CENPT, SHC4, POU2F1, DGKH, PSD3, NEMP2, BTD, FAM186B, IRF6, TIAM2, LSM11, RASGRF2, KSR2, DNALI1, ATP5MC3, ZNF283, RCAN2, PUS7L, DTWD1

Column: media-5.xlsx-LLH-HomininivRhe_RheUP
Genes (157): TNFAIP3, MTMR10, C11orf71, UBE2D1, GHR, SLC47A1, CACNG3, ATP2A1, APOBR, CEP295, TFPI, SORCS1, WDSUB1, GTF2B, FOXO1, NCAPG, HAPLN1, SIRT4, P3H2, FOLH1, ZNF239, CDC25A, SLX9, SLC66A3, ZMYM1, IGF2, CD38, RNF26, SCARF2, DPH5, ANKRD29, EEF1AKMT1, ZNF22, TUBGCP4, TMEM131L, C2orf76, MST1R, RNASEH2A, PLA2G6, MED27, NKPD1, LTBR, KIF26B, SLC25A43, ACE, CD22, C11orf87, M6PR, DNAH2, SSTR3, PARP6, TCN2, TINAGL1, ALPK3, RBM24, TCIRG1, ZNF385C, NCOA5, EPHA8, SLC39A3, APLF, PGM2, TMEM186, SLC11A1, DPP7, CPT1B, TGFB1, ADCY10, GRM8, ATP4A, VWA5A, SPOCK3, NIM1K, FGF22, PROM1, ARFGAP3, LRIF1, DENND10, LRRC66, GTPBP8, RBFOX2, DOK6, RWDD3, ACOT6, ADGRL4, PACSIN3, SCNN1B, PLCD4, BDH2, CCNK, ABCB6, RSPH9, RACGAP1, SPSB1, POLR1B, MCTS1, MRPL39, SLC46A1, POFUT1, CAVIN1, CCDC181, FOXO3, MAP3K6, CEP20, HMCN2, BRD2, HDAC10, PECR, ABR, MED8, SLC43A2, ANXA1, TMEM143, GMPR, WRAP53, SLC9A2, HINT2, VXN, PDGFRA, SPDL1, ARHGAP6, SEMA3E, PLEK, ADGRF3, LGMN, TIGAR, C1orf50, FGFR4, LTBP2, HSPA12B, MMD, PPP1R11, CTDP1, LRRTM4, ALK, OAS3, GPD1, CLIC3, MAN2B1, MRGBP, DRC1, MYO7A, FBXO4, MBP, FANCM, SLC2A10, MTHFD2, B3GNT2, PDSS1, VANGL1, RGS9, PPP1R8, TWF1, NUDT1, SHANK3, SHC3, FAM162A

Column: media-5.xlsx-LLH-HomininivMarm_HomininiUP
Genes (829): BNIPL, DEGS2, POU2F1, PXDNL, ZIC3, SPECC1, ATP6V1C2, AVIL, DHRS7, C9orf72, ZAP70, AMOTL1, SLC26A3, ANKRD28, POU6F1, MED29, CD44, VIT, GOLT1B, LSM6, SLC22A13, L3MBTL4, STAC3, NSG2, AKR1A1, LARP6, RALB, SERINC5, MANBA, LZIC, PDZD4, MXD3, TFB1M, MAX, CPVL, RBM22, MOK, ANXA11, KCND1, SLC41A3, GGA2, GLDN, TEK, ITGAV, TREH, DTWD2, TNFRSF1B, NUP43, MGAT4C, OGG1, RGCC, EAF2, TCEANC2, SNRNP48, COX11, BMP2, GAK, NIPSNAP3B, ZDHHC2, ING5, RHBDD1, HDGF, ICA1L, KLHDC10, SLC39A14, CCN3, RETSAT, BANK1, MEIS2, PLA2G15, ANKDD1A, MGAT4A, CARD19, CD47, F2, MRO, ATP6V1C1, HNRNPA2B1, UBE2K, ZNF433, SCN3B, TSEN15, GLCE, PLPP5, RAB15, EPM2A, WDR49, RAB22A, CCDC152, WDR27, MRPL54, CSRNP3, MGST2, LRRC75A, SRPX, QRICH2, KLF8, DNAJA4, SYT1, NRG4, UBL3, SHISA6, MAP1LC3A, DCBLD2, FAM3A, LUC7L3, RNF150, HPS1, CCDC89, CFAP263, KCTD14, TRIM13, RILPL2, CFL1, STK32A, EIF4A2, RFX3, RPS21, FAM53B, ABI2, SAYSD1, TMEM116, AGBL3, ITGA8, SYNE2, SLC26A2, NRSN2, CDC42SE2, DAPK2, LONRF2, MPHOSPH6, SLA2, MRPS30, CHRNA2, RHOJ, ACBD6, GEMIN6, OTULINL, LEMD1, MDGA1, EWSR1, SGCE, SLC9B2, FBLN2, SELENOM, ESR2, TBC1D16, DNASE1, PRRX1, DCUN1D4, JOSD2, LSAMP, ITGA10, HACD4, SLC49A3, VIPR1, GABRB2, SCRG1, RAB4A, ACSBG2, MEGF8, GPR12, NONO, LETMD1, COL6A6, MEIS3, KRAS, LMO4, IGF2BP2, CBFA2T3, C15orf61, BID, TRAF1, RUNX2, TTC32, UNC13A, GFPT2, AMPD3, ZFAND1, IL34, DNAJA1, HSPB6, SMIM13, BAG3, LAMA4, CRB1, SNX10, NSL1, SPMIP1, BASP1, RAB8B, IKBKB, JAZF1, KLHL35, P2RX4, GFOD1, ADA2, OTX2, MYO5C, GALNT16, SPEF2, SEC22C, MOB3C, CLDN20, CFL2, THPO, CRELD2, RAD1, GNAS, HINT3, INSM2, SLC35F5, ZNF839, KCNE4, OSMR, NRIP3, SCAMP2, STOX1, LMOD1, ZNF681, SNX6, CDH10, CA12, MAPK13, SLC6A20, TBL1XR1, CABP7, CTDSP2, TAF13, CAND2, C1QBP, ZNF559, NES, PRDX6, CD4, GRAMD1C, CCDC159, SH3BP2, LIPG, ATP8B4, HNMT, GNG4, RAD52, NTRK3, ZNF573, IFT20, SGCD, RALYL, PAIP2, CLVS2, TUBB6, CALM1, PCSK9, TAGLN, GLT1D1, DENR, RASGRP1, KCTD2, MCM4, BCO2, ANGPTL2, MID1, GRB2, ZNF708, CSTPP1, POLR2E, TMEM127, ARNT2, FBXL12, TMEM18, FAM131A, SERPINB9, MORN1, PTER, DAZAP2, TNS3, C2orf68, DPYSL2, SCUBE2, POLR2H, USP44, CCDC134, GCA, EPHA6, GEN1, ERC2, CADM2, MALT1, TAF8, RAB27A, P4HA2, KBTBD12, TMEM65, CENPT, PPP1R12B, STK10, SLC35F1, NUDT21, RNF180, CDV3, AGT, SGPL1, DNAL4, SHISAL1, RNF170, SLC9A8, COA1, ERAP2, RNF114, RND2, EIF3E, UBTD1, REEP5, CHRD, PLP2, MTHFR, BCAS4, UCK2, SYN3, UBXN2A, MTA3, FAM227B, TRIM17, TXNDC17, KCNN3, PTPN18, DDX11, SEMA3C, STX7, MKRN2OS, MAP2K6, ROBO2, MSS51, MRPS25, DIPK2B, CELF1, GALK2, THAP2, C16orf95, UBXN6, RASSF2, PLXNC1, SMAD3, LDLRAD3, TMED5, FBXL20, RIN1, RLIG1, RACK1, RBM8A, SMAD2, SFR1, CAPS2, CD274, GOLM1, GABARAP, GNB4, LPP, GRB10, MAZ, TSPAN9, PRR5, RBM41, PGLYRP1, ATXN1, NSUN3, EDN3, SLC39A9, KRCC1, SRPK3, SYNPO2, CCDC28B, NUTM1, STAT2, CENPO, DPF1, ZFAND4, FAM168A, ZNF254, KNSTRN, PALS1, DRC11, ZFP92, ADAT2, CCDC81, RORA, N4BP3, DTWD1, POLR3G, GHRL, MMGT1, EEIG2, CDCA7L, MAFG, GSTZ1, CTH, SUPT3H, RRAD, TRIM11, SULT1C4, JAM2, VAMP4, EXOG, SPAG16, AQP4, IRAK1BP1, CREB5, MNMIP1, CDC42, RAB33B, MCFD2, CDC42BPG, MYD88, LYPLAL1, HSBP1, ITM2C, CEP85L, PPIF, GNL3, VSNL1, IMMT, STK38, PDE1A, ODR4, ARHGEF28, PTP4A2, PALS2, C1GALT1, PALLD, MGMT, CMBL, NR2C2, TCF7, PKIB, SLC4A9, TRDMT1, MXD1, MAGIX, SGSM2, CTSH, ARHGEF7, RORC, CXCL12, ZFAND5, KRABD4, CNDP1, CDK8, TIAM2, CFAP221, PROCA1, SMC1B, RHOT2, PODXL, SLC30A7, C1QB, GLS, LRRC46, SLCO1A2, METTL5, FOXK1, TYMP, NMT2, RGS17, ZIK1, CDC42SE1, CHRNA3, TACC1, RAB26, SLC35G1, PTK2B, TPCN1, CNIH4, PRDM1, INTS6L, PCMT1, TLE2, SS18L1, CCNG2, CNOT7, SPATA6L, SATB1, FUT9, CEP44, SPON2, CYBB, EIF3L, SRSF4, PALM, RPA2, DAO, HPS4, COPG2, A2ML1, MAGOHB, DNA2, TCAIM, DCX, CIMAP1B, NEMP2, NAA40, DGKH, LAMC2, DUSP22, GLIPR2, ZCCHC24, C3orf70, CRIPT, MTX3, DUSP5, FREM1, CELF2, PAG1, RAB31, UQCC1, NDUFAF6, QTRT1, FH, MR1, PTAR1, POLR3H, PARP3, GJC1, HS6ST3, RNF144A, ATF3, CHDH, RIMS4, PRCD, EPDR1, TRIM44, METTL25, VAPA, NME6, ZCCHC17, KIAA1755, PHF7, LSM7, PAPPA2, TLK2, GABRA2, UBTD2, RPL23, EIF2B1, STAG3, LYSMD3, REPS2, CYBRD1, MARCHF1, CD40, CPM, GNPNAT1, EIF3H, AZIN2, GPX7, CTDSPL, MCM6, MTHFD2L, SHOC1, ZNF778, RNFT2, TPM2, METTL14, NDUFB10, DMTN, NME5, THAP6, GAS2, NCAN, SYNE4, GARIN5A, CYP2R1, NLRC3, CBX1, GTF2A1, PDPN, RGS11, BRF1, NOL4L, PSAP, KCNJ16, DZIP1L, MVD, BBOX1, CAPZB, FUT1, ALS2CL, PELI2, DNHD1, PPP1R16B, ACSL5, FEN1, C1orf56, DDAH1, RAPGEF5, CYP17A1, PLEKHB2, LMO3, ZNF740, GABRG3, LURAP1L, OAF, DGKG, SIAH3, SEMA4C, ANKMY1, LRRC23, CSF1, SDHAF1, TLCD5, TRIM9, DSTN, SPIDR, MCM5, SH3PXD2A, CACUL1, BTG2, RASSF4, STK4, ROBO1, SMAD4, VSIG10L2, SLC35E3, TOR1A, TUBE1, DESI2, N4BP2L2, TAF11, FAM219B, ACVR2B, CPLANE2, ZFP36, WNT2B, CDON, GPSM1, IZUMO1, STS, TMEM163, DNMT3B, ANKS3, DSN1, C8orf33, LMBR1, SPATA6, CEP78, EIF2AK2, TUBGCP2, CCNC, GABARAPL1, PDZD2, KCNH7, ZDHHC21, CRTAP, AP4S1, FLNC, TNFSF9, KCMF1, TTC12, PI16, FOXRED2, S100A6, RASSF3, RELL1, DPH6, ALDH1A1, PDE8A, RNF144B, C1S, IL20RA, ZNF397, ZNF875, ST6GAL1, CD83, CDYL, PANK3, ZNF846, AK9, FBXO36, FASTKD1, RNF115, RPL8, AJAP1, SNTB1, VAMP3, ENDOD1, FAM107A, TMED8, KCP, EFHC1, COMMD2, GATM, TP53INP2, GDF10, ZBTB37, OPCML, MSANTD1, GDF11, SMARCD2, ITGB3BP, B4GALT5, PFKL, SLX4IP, KCTD18, HPSE, VGLL4, MRPL46, PUS7L, YWHAB, ANKDD1B, ALPK1, OMD, ENTPD7, DNPH1, HDGFL3, SLC66A1, CD46, CEP15, ANKEF1, IFNLR1, SGTB, GPD1L, USH2A, ATXN7L3B, ZNF385D, FBXO7, GPX4, ICAM1, MFAP4, PLA2R1, PRR35, KCND3, LNP1, BTBD19, SUSD5, GCK, CMTM3, KCNQ4, ARL10, RPRD1B, FAM107B, CREBL2, KCNB1, CAMK1D, SCRN1, MTMR11, TAF9B, TGFBR1, NMNAT1, TMEM232, ZNF394, ZNF124, ITGA9, CALCRL, NECAP2, LRRFIP2, THEM5, PAPOLA, NHSL2, PCBD1, DDR2, COL9A1, DCTD, PYGO1, CDKN2B, FAM174B, CYYR1, CIITA, PGRMC2, IRAG1, FOXN2, CLEC3B, SH3BGRL2, EIF3F, XKR8, BPGM, ELMOD2, GASK1B, NAA20, MOB3A, KY, TXNRD2, SLCO1C1, NME9, C8orf34, SPG7, POMP, RUNX1T1, EPB41L5, MAPK1, SIAH1, SLC25A34, DHDDS, CDS2, CPNE5, ITGA2B, LAMTOR3, AKAIN1, RBPMS, SKAP2, DIPK2A, LAMB1, COL4A1, SMTN, CRIP2, GNA13, ULK3, CCDC187, BMPER, EPS8L2, ING1, C4orf33, HEBP2, SREK1IP1, FGFRL1, NEK7, COLGALT2, ERGIC1, CA9, GK5, S100PBP, CHCHD7, TMEM192, PPP1R3G, CD164, ESR1, ALCAM, SFRP1, CISD2, MRAS, COPS7B
